Source: Rummagene, which extracts columns of genes from supplementary tables. Genes are given as human symbols even where the study used another organism, and not in the table's order.

Genes (29): ACTN2, APOBEC3G, C2CD4A, CCL4, CH25H, CSAG3, CXCL10, CXCL11, DHX58, EGR2, EGR4, FAP, IDO1, IFIT2, IFNB1, IFNL1, IFNL2, IFNL3, NXF3, OR52A1, RANBP3L, RFPL4A, RIPOR2, RSAD2, RTL9, RTP4, RUFY4, TULP2, XAF1
Column: msphere.00211-22-s0004.docx-0-Gene_Symbol

Genes (30): ACTN2, ANGPTL1, APOBEC3G, BST2, CARD16, CD74, CETP, CMPK2, CXCL10, DHX58, IDO1, IFI27, IFI44, IFI44L, IFI6, IFIT1, IFIT3, IFITM1, ISG15, LAMP3, MX1, MX2, OAS2, OASL, RSAD2, RTP4, RUFY4, SERPING1, SLC15A3, XAF1
Column: msphere.00211-22-s0004.docx-1-Gene_Symbol

Genes (30): ACSS3, AKR1B10, AKR1B15, ARHGEF6, ARRDC3, ATP5MK, BORA, CENPW, COG6, CRELD2, CTU1, DDX60, DSCC1, FRK, GMPPB, HMOX1, IFIT3, INO80C, LSM8, MAD2L1BP, MID2, MSTO1, NDUFB1, OSGIN1, RAD18, SGK1, SNRPD1, SRPRB, THOC3, TIMM8B
Column: msphere.00211-22-s0004.docx-2-Gene_Symbol

Genes (30): ABHD1, BATF2, BOLA2B, C15orf62, C3, CCDC81, CD274, COLQ, CXCL10, CXCL11, FCRLB, GBP1, GBP2, GBP3, GBP6, IFI44L, IL18BP, IRF1, LRRTM2, MPZ, NLRC5, POU3F1, PSMB8, RNF212, S100A8, SAMD9L, SLC15A3, SMPD3, TAP1, TMEM95
Column: msphere.00211-22-s0004.docx-3-Gene_Symbol

Paper: PMC9429913
